Source: Rummagene, which extracts columns of genes from supplementary tables. Genes are given as human symbols even where the study used another organism, and not in the table's order.

Genes (31): ABCC8, AKT2, ANKH, APOE, ARAP1, COBLL1, FGFR4, GCK, GIGYF1, GIPR, GLP1R, GPSM1, HNF1A, HNF4A, KCNJ11, KCNK17, NEUROG3, PAM, PAX4, PNPLA3, PPARG, PPIP5K2, QSER1, RFX6, RREB1, SLC16A11, SLC30A8, THADA, TPCN2, WFS1, WSCD2
Column: pgen.1011889.s011.xlsx-Sheet1-Gold_Standard_Gene; pgen.1011889.s012.xlsx-Sheet1-Unnamed_0

Genes (101): ABCC8, ABHD8, ABO, ACVR1C, ADAM30, ALDH1B1, ANKH, APOE, ARAP1, ASCC2, ATP2A3, BCL2A1, CALB2, CALCOCO2, CCHCR1, CD33, CDC25C, CDKAL1, CENPW, COBLL1, COMT, CROCC, CRYBA4, CYP2C18, CYP4F8, DCLRE1C, EFCAB13, ELAC2, EML2, EPHX2, FRAT2, GCK, GCKR, GIPR, GPSM1, H1-7, H6PD, HNF1A, HNF4A, HSPA1L, HSPA4L, ICAM3, IL21, JAG1, KCNJ11, KDM5A, KDM6B, LAMA4, LGALS3, LPL, MCCD1, MCL1, MGA, MICB, MLXIPL, MSH6, MTHFR, MTMR3, NCAN, NCBP1, NEUROG3, NFKBIL1, NRIP1, NT5C1B-RDH14, NUDT21, OLA1, OR10Z1, OR2J2, OTOP3, PAM, PDIA6, PFKM, PLAT, PLCB3, PLEC, PPARG, PPIP5K2, PRKAG1, PTCH1, PTRH2, RNF123, SEPHS1, SERP2, SLC30A8, SMC6, TCF19, TFR2, TGFB1, TH, THADA, TM6SF2, TONSL, TTC3, TUBB1, UIMC1, WDR90, WFS1, XRCC1, ZFP36L2, ZNF202, ZNF641
Column: pgen.1011889.s018.xlsx-Sheet1-Gene

Genes (25): ASCC2, ATP2A3, CALB2, CD33, CENPW, COBLL1, EML2, GCK, GCKR, GIPR, H1-7, HSPA1L, JAG1, MGA, MSH6, MTMR3, OLA1, PFKM, PPIP5K2, PTCH1, TM6SF2, TTC3, UIMC1, XRCC1, ZNF641
Column: pgen.1011889.s021.xlsx-Sheet1-Gene

Genes (48): ABCC8, ADAM30, ARAP1, ASCC2, ATP2A3, CALB2, CALCOCO2, CD33, CENPW, COBLL1, COMT, EML2, EPHX2, GCK, GCKR, GIPR, GPSM1, H1-7, HNF1A, HSPA1L, JAG1, KCNJ11, LGALS3, MCL1, MGA, MLXIPL, MSH6, MTMR3, NCAN, NEUROG3, NRIP1, OLA1, PAM, PFKM, PPARG, PPIP5K2, PTCH1, SLC30A8, THADA, TM6SF2, TTC3, TUBB1, UIMC1, WDR90, WFS1, XRCC1, ZFP36L2, ZNF641
Column: pgen.1011889.s022.xlsx-Sheet1-Gene

Genes (177): ABCC8, ABHD8, ABO, ACSM5, ACVR1C, ADAM30, ALDH1B1, ALDH1L1, ANKH, APOE, ARAP1, ASCC2, ATP2A3, BCL2A1, BIRC6, BSN, CALB2, CALCOCO2, CCDC92, CCHCR1, CCT3, CD33, CDC25C, CDKAL1, CDKN1B, CENPE, CENPW, CHD1L, CLCA2, CLEC4D, COBLL1, COMT, CROCC, CRYBA4, CYP2C18, CYP4F3, CYP4F8, DCLRE1C, DNAJB11, DNMT3A, DVL2, EFCAB13, ELAC2, EML2, EPHX2, EPS15, ERG28, FECH, FOS, FRAT2, FRZB, GCK, GCKR, GIPR, GOLGB1, GORASP1, GPAT3, GPSM1, H1-7, H6PD, HABP2, HLA-DQB1, HMMR, HNF1A, HNF4A, HSD17B12, HSPA1L, HSPA4, HSPA4L, HYAL1, ICAM3, IL21, ISG15, ITSN2, JAG1, KCNJ11, KDM5A, KDM6B, KIAA0586, KRTAP7-1, L1TD1, LAMA4, LGALS3, LPL, MCCD1, MCL1, MDC1, MGA, MICB, MLXIPL, MRM3, MRPL38, MSH6, MST1R, MTHFR, MTMR3, MYC, MYPN, NCAN, NCBP1, NEUROG3, NFATC1, NFKBIL1, NOP14, NOTCH1, NQO1, NRIP1, NT5C1B-RDH14, NTRK1, NUAK2, NUCB2, NUDT21, NUMA1, OLA1, OR10Z1, OR2J2, OTOP3, PAM, PDIA6, PFKM, PGM1, PIK3R3, PLAT, PLCB3, PLCG1, PLEC, PMPCB, PPARG, PPIP5K2, PRKAG1, PTCH1, PTRH2, PYGB, RAB3GAP2, RHOT2, RNF123, RPL3L, RSPH4A, SELPLG, SEPHS1, SERP2, SLC30A8, SLC38A8, SMC6, SMCR8, SPARCL1, SPATA31G1, TCF19, TCOF1, TFR2, TGFB1, TH, THADA, TICRR, TM6SF2, TMPRSS2, TONSL, TSPAN2, TSPAN8, TTC27, TTC3, TUBB1, TXNDC8, UBAP2, UIMC1, VEZT, VPS33B, WDR46, WDR90, WFS1, WRN, XRCC1, YARS2, ZFP36L2, ZNF202, ZNF217, ZNF641
Column: pgen.1011889.s024.xlsx-Sheet1-Unnamed_0

Genes (6): AKT2, GCK, HNF4A, PNPLA3, PPARG, SLC30A8
Column: pgen.1011889.s024.xlsx-Sheet1-Unnamed_12

Paper: PMC12510657
